Paper: PMC8249278
Gene lists read by software from the paper's tables and supplementary files (Rummagene). Names were converted to human gene symbols, whatever the organism studied; row order is not kept.

Column: 10875_2021_Article_1059.nxml--Gene
Caption: of human embryonic development of the head and neck are the pharyngeal arches (Fig. **1**)  Genes implicated in abnormal development of the thymusFOXN1PAX1TBX1CHD7FOXI3TBX2
Genes (6): FOXI3 PAX1 CHD7 TBX1 TBX2 FOXN1
